Paper: PMC8579286
Source: Rummagene, which extracts columns of genes from supplementary tables. Genes are given as human symbols even where the study used another organism, and not in the table's order.

Column: ijmsv18p3644.nxml--Cytokines
Caption: infiltrating T cells and NK cells but increase the percentage of Treg cells and IL-**1**  The role and function of T-helper cells and their cytokines in traumatic brain injuryIL-2INF-γIL-12IL-4IL-5IL-6IL-10IL-17TGF-β
Genes (6): IL10 IL17A IL2 IL4 IL5 IL6
